Gene lists read by software from the paper's tables and supplementary files (Rummagene). Names were converted to human gene symbols, whatever the organism studied; row order is not kept.

Genes (12): BBC3, DDIT3, CXCL1, HGF, EDEM1, VEGFA, BCL2, ATF4, TRAF2, MET, IL6, CXCL2
Column: SCT3-8-898-s002.xlsx-Primers-Supplemental_Table_2_Primers_used_for_quantiative_real-time_PCR
Caption: Supplemental Table 2 Primers used for quantitative real‐time PCR  Click here for additional data file

Paper: PMC6708066
